Source: Rummagene, which extracts columns of genes from supplementary tables. Genes are given as human symbols even where the study used another organism, and not in the table's order.

Genes (18): HNF1B, HOXA10, OSR1, TBX6, GREB1L, AMH, WT1, AMHR2, PAX2, WNT4, CHD1L, WNT7A, LHX1, PBX1, HOXA11, AR, HOXA13, EMX2
Column: RMB2-24-e12692.nxml-TABLE_1-Gene

Paper: PMC12621114
